Paper: PMC2736996
Source: Rummagene, which extracts columns of genes from supplementary tables. Genes are given as human symbols even where the study used another organism, and not in the table's order.

Column: 1897-4287-5-2-79.nxml--Symbol
Caption: compared to the normal fibroblast cell line were compiled into lists (Tables 5 and **6**)  Genes commonly down-regulated 2-fold or more in desmoid tumours compared to normal fibroblast cellsCell CycleGRNQSCN6STAT1TIMP1Transcription/Transcriptional RegulationHIST1H2BKLOXL1MSCPRRX1ZDHHC14TransportGLRBPCOLCE2SCAMP3SLC31A2MetabolismAK1AKR1C3C1RLCOMTCTSLGCLMGNPDA2IDH1NQO1PTGISSMPDL3ASPPL2ASTSUBE2G1UCHL1Tumour SuppressionMADH3SignallingDEPDC6DIRAS1PDGFRAPENKSARA2SNTB1DKFZp564I1922mRNA ProcessingCSTF1Cell AdhesionCNTNAP1THBS2ZYXApoptosisC20orf97DAPK1MAPK1StructuralKRT18TUBG1Immune ResponseANKRD15DPP4MR1OtherANGPTL2ANTXR2BCKDHBBZRPC11orf17C6orf32C9orf88CDC42EP2CRLF1DIRC2EDEM1FLJ20073FLJ20272FLJ22582HOM-TES-103HSPC157KIAA0196LOC196463LOC221091LOC286343LOC387908LOC57168LRRFIP2LYPLA1MGC12992MGST1MOCOSNNTPKM2PPAP2BPSFLPTX3S100A4SLIT3SMP1TRIM4UNQ564ZC3HAV1
Genes (74): AK1, AKIP1, AKR1C3, ANGPTL2, ANTXR2, APH1B, BCKDHB, C1RL, CDC42EP2, CNTNAP1, COMT, CRLF1, CSTF1, CTSL, DAPK1, DEPTOR, DIRAS1, DPP4, EDEM1, GCLM, GLRB, GNPDA2, GRN, H2BC12, IDH1, IFFO1, KANK1, KRT18, LOXL1, LRRFIP2, LYPLA1, MAPK1, MGST1, MOCOS, MR1, MSC, NIBAN2, NNT, NQO1, OLFML1, PCOLCE2, PDGFRA, PENK, PKM, PLPP3, PRRX1, PTGIS, PTX3, QSOX1, RIPOR2, S100A4, SAR1B, SCAMP3, SLC31A2, SLC49A4, SLIT3, SMAD3, SMPDL3A, SNTB1, SPPL2A, STAT1, STS, THBS2, TIMP1, TRIB3, TRIM4, TSPO, TUBG1, UBE2G1, UCHL1, WASHC5, ZC3HAV1, ZDHHC14, ZYX
